Paper: PMC10041365
Source: Rummagene, which extracts columns of genes from supplementary tables. Genes are given as human symbols even where the study used another organism, and not in the table's order.

Column: CCR3-11-e7025-s001.docx-0-Gene
Caption: Data S1  Click here for additional data file
Genes (52): AGRN, AMPD1, ANO5, BAG3, BCHE, CAPN3, CAV3, CHAT, CHRNA1, CHRNB1, CHRND, CHRNE, COLQ, CRPPA, CRYAB, DES, DMD, DNAJB6, DOK7, DPAGT1, DYSF, EMD, FHL1, FKRP, FKTN, FLNC, GFPT1, LAMP2, LARGE1, LDB3, LMNA, MUSK, MYOT, PLEC, POLG, POMGNT1, POMT1, POMT2, RAPSN, SCN4A, SGCA, SGCB, SGCD, SGCG, SYNE1, SYNE2, TAF1, TCAP, TMEM43, TRAPPC11, TRIM32, TTN
